Paper: PMC9276450
Gene lists read by software from the paper's tables and supplementary files (Rummagene). Names were converted to human gene symbols, whatever the organism studied; row order is not kept.

Column: medi-101-e29257.nxml--Gene_symbol
Caption: thresholds of DC ≥ 20, BC ≥ 0.003, and CC ≥ 0.720, we obtained 3**1**  Information of 13 hub targetsALBIL-6VEGFAMMP9AKT1EGFTNFJUNCXCL8TP53PTGS2MAPK1FOS
Genes (13): PTGS2, EGF, TP53, IL6, MMP9, FOS, CXCL8, TNF, JUN, ALB, VEGFA, MAPK1, AKT1
